Gene lists read by software from the paper's tables and supplementary files (Rummagene). Names were converted to human gene symbols, whatever the organism studied; row order is not kept.

Genes (86): POLR2F, POLR2I, DHODH, POLR2A, POLE, UCKL1, POLR1B, UMPS, PRIM1, POLD2, UPRT, POLR2D, PRIM2, NT5C3A, NT5C, POLR2H, PNP, POLD4, NT5C2, DCTD, POLR2L, NME1-NME2, NT5M, POLE4, RRM2B, POLR3E, POLR3GL, POLD1, NT5C3B, DCTPP1, NME3, POLR2B, DUT, CTPS2, POLR1C, CANT1, UCK1, CTPS1, DTYMK, POLR2E, PNPT1, POLR3H, POLA2, NME6, ENPP3, TK2, POLR3A, POLR2G, POLR3D, TYMS, TYMP, ENTPD6, NME4, POLR1F, RRM2, POLE3, POLR1E, ENTPD5, NUDT2, POLR3K, UPP1, POLR2K, POLD3, RRM1, POLR2C, POLR3G, POLR3C, POLR3F, NME7, DCK, ENTPD4, UCK2, ENTPD3, POLE2, ENTPD1, POLR3B, CMPK1, CMPK2, TK1, NME1, POLR1A, POLR1D, POLR2J3, POLR2J, POLR1H, POLA1
Column: DataSheet4.xlsx-K562_Pathway_and_genes-Pyrimidine_metabolism
Caption: Click here for additional data file

Genes (142): EIF4G1, DDX20, SUMO3, POP7, RPP14, MAGOHB, SUMO2, RBM8A, EIF3D, XPO5, RANBP2, STRAP, POM121C, THOC7, UBE2I, RNPS1, CASC3, NUP50, RPP40, NUP42, ELAC2, THOC6, RPP30, EIF2B5, EIF2S1, EIF4A3, EIF1B, SAP18, NXF1, NUP98, PABPC1L, ELAC1, SMN2, EIF2B2, UPF3A, NUP93, EIF3G, NUP107, GEMIN4, RAN, RPP25, ALYREF, RPP25L, NUP133, PABPC4, EIF3A, NUP205, KPNB1, EIF2B1, THOC2, EIF4G2, EIF4A2, PHAX, NXT2, PNN, EIF1, NUP188, NDC1, EIF1AX, THOC3, TGS1, EIF3CL, NUP54, XPO1, SMN1, GEMIN7, TRNT1, EIF2S3, EIF2B4, GEMIN6, EEF1A2, UPF3B, EIF3E, EIF5B, TPR, SEH1L, RANGAP1, EIF4E2, GEMIN8, ACIN1, CLNS1A, NCBP2, TACC3, POP4, MAGOH, EIF2B3, RAE1, NUP85, EIF3B, NUP210, SUMO1, EIF2S2, EIF4B, EIF4EBP2, NUP155, SRRM1, SEC13, FXR2, XPOT, PRMT5, EIF4A1, EIF5, SENP2, EIF3C, POP5, EIF3H, EIF3J, RPP38, NUP88, NUP37, NXT1, UPF1, EIF4E, UPF2, NUP43, EIF4G3, NUP153, AAAS, NUP160, GEMIN5, NUP35, SNUPN, NMD3, DDX39B, FXR1, EEF1A1, POP1, EIF3F, NCBP1, NUP214, PABPC1, FMR1, RPP21, THOC1, CYFIP1, EIF3I, PAIP1, THOC5, NUP62, POM121, EIF4EBP1, GEMIN2
Column: DataSheet4.xlsx-K562_Pathway_and_genes-RNA_transport
Caption: Click here for additional data file

Genes (114): NT5M, PNP, HPRT1, GUK1, ENTPD4, AK1, ADSS1, PDE6D, POLD1, ADSL, DCK, PFAS, POLR2B, POLA1, ADPRM, RRM2B, POLE2, NUDT16, POLD3, POLR2H, POLR2J, NME6, PDE7A, ADA, NPR2, CANT1, POLR1F, APRT, PRPS2, ADK, AMPD3, ATIC, POLR3H, POLE3, NTPCR, POLE, ADCY7, ENTPD5, ADCY3, PNPT1, ENTPD3, GART, NME1-NME2, POLR1E, POLR2K, POLR3B, POLR1A, NME7, NT5C2, NT5C3A, ADSS2, POLR3G, POLR3E, GMPR, PRIM2, PDE8A, ENTPD1, NUDT5, POLR2F, AK2, POLD4, POLD2, RRM1, ENPP3, AMPD2, POLE4, POLR3A, POLR1C, NUDT2, POLR1B, POLR1H, HDDC3, POLR1D, PGM2, PDE3B, POLR3D, POLR2G, IMPDH2, AK3, NME4, POLR2A, IMPDH1, POLR2E, POLR3F, ITPA, PRIM1, PAPSS1, PDE4A, GDA, NME1, PPAT, DGUOK, GMPR2, NUDT9, NME3, POLR2D, NT5C, PRPS1, POLR2I, POLA2, GMPS, RRM2, AK4, POLR2C, POLR2L, PKM, ENTPD6, POLR2J3, PAICS, POLR3C, POLR3GL, NT5C3B, POLR3K, PKLR
Column: DataSheet4.xlsx-K562_Pathway_and_genes-Purine_metabolism
Caption: Click here for additional data file

Genes (124): SNRNP40, SF3A3, CDC5L, DHX38, DDX23, PRPF31, WBP11, SART1, PRPF6, PRPF3, USP39, SNRPD3, HNRNPM, PRPF8, LSM5, SF3B1, BUD31, NCBP1, ISY1, DDX5, U2AF1L4, SF3A2, SF3B3, PLRG1, SRSF4, SRSF7, PQBP1, SNRPA1, SNW1, SRSF1, PRPF19, SNRNP70, SNRPA, PRPF4, SRSF5, SNRPD2, AQR, LSM6, TRA2B, PCBP1, CTNNBL1, SF3B5, CHERP, U2AF2, PRPF18, TXNL4A, RBM25, HSPA6, SNRNP27, THOC2, SYF2, CDC40, HNRNPK, DDX42, SF3A1, DDX39B, HNRNPC, LSM2, HSPA1A, DDX46, PRPF40A, HNRNPU, THOC1, RBM8A, SRSF2, SF3B2, SRSF9, SRSF10, HNRNPA3, MAGOH, LSM4, BCAS2, SNRPC, U2AF1, PRPF38B, RP9, DHX8, PHF5A, U2SURP, RBM22, RBMXL1, RBM17, ZMAT2, HSPA1L, PUF60, LSM3, XAB2, PPIE, SRSF6, TCERG1, THOC3, CRNKL1, PPIL1, NCBP2, SNRPB, CCDC12, SRSF3, HNRNPA1, EFTUD2, SNRPD1, SNRPF, RBMX, TRA2A, LSM7, SLU7, HSPA8, SNRPG, SF3B4, MAGOHB, CWC15, ALYREF, SMNDC1, SRSF8, HNRNPA1L2, SNRNP200, PPIH, SNRPE, PRPF38A, DHX16, HSPA1B, SNRPB2, EIF4A3, ACIN1, DHX15
Column: DataSheet4.xlsx-K562_Pathway_and_genes-Spliceosome
Caption: Click here for additional data file

Genes (123): RPS7, MRPL13, RPL23A, MRPL35, RPS21, RPL13A, RPL17, RPS2, RPS10, RPL24, RPL39, MRPS9, RPS12, RPS3A, RPL29, MRPS10, MRPL19, MRPS16, MRPL15, MRPL27, RPS5, RPL14, MRPS18A, RPS17, MRPL34, RPS27, MRPL1, RPS16, MRPL3, RPL15, RPL4, FAU, RPL9, RPSA, RPL31, RPL36A, RPL10A, RPL6, RPL18, RPS15, RPS29, MRPL33, MRPL32, RPL26, RPL12, RPS27L, MRPS5, MRPS12, RPL7, RPL13, RPL34, RPL37, RPL18A, MRPL11, RPS20, MRPL20, MRPS11, MRPL24, RPL8, RPL37A, MRPS18C, RPS25, MRPL17, RPS11, RPS28, MRPL14, RPS27A, MRPS17, MRPL9, RPL30, RPL35, MRPL28, RPS8, RSL24D1, MRPL16, RPL19, RPL22, RPS13, MRPL18, RPL27A, RPL7A, MRPS15, RPL5, MRPL10, RPL23, MRPL21, RPS18, RPL38, RPL32, MRPS7, RPS4X, MRPL12, MRPL23, RPLP1, MRPS6, MRPS21, RPS3, RPS9, RPL28, MRPL36, MRPL22, RPL10, RPL27, RPL35A, MRPS14, RPS15A, RPL26L1, RPS24, RPL22L1, RPL21, RPS26, RPS23, RPLP0, RPS14, MRPL4, MRPL2, RPS19, RPL11, MRPS2, UBA52, RPL36AL, RPS6, RPL3
Column: DataSheet4.xlsx-K562_Pathway_and_genes-Ribosome
Caption: Click here for additional data file

Genes (68): GNL3, NOP56, RBM28, IMP4, RPP40, EMG1, XRN2, GTPBP4, NXT2, NOB1, CSNK2A2, XRN1, POP1, TBL3, NAT10, AFG2A, TCOF1, NOP58, UTP14A, FCF1, GNL2, GAR1, RCL1, EIF6, WDR3, GNL3L, RAN, BMS1, RPP38, CSNK2A3, IMP3, UTP15, UTP18, RPP25, FBL, RPP30, REXO2, POP5, HEATR1, REXO1, WDR43, RRP7A, NXT1, MPHOSPH10, NMD3, WDR75, RPP25L, NXF1, CSNK2A1, PWP2, UTP6, XPO1, NVL, UTP14C, NOP10, RIOK2, WDR36, SBDS, NHP2, NOL6, LSG1, POP7, POP4, DROSHA, DKC1, CSNK2B, MDN1, RIOK1
Column: DataSheet4.xlsx-K562_Pathway_and_genes-Ribosome_biogenesis
Caption: Click here for additional data file

Genes (36): DKC1, NAT10, EMG1, GNL3L, TBL3, GNL3, RPP38, NOB1, PWP2, RAN, WDR75, UTP14A, POP1, MDN1, RBM28, MPHOSPH10, POP7, GAR1, TCOF1, NOL6, BMS1, GTPBP4, IMP4, UTP18, NOP56, RPP40, NHP2, UTP15, NXT1, RIOK1, NOP58, RRP7A, WDR43, WDR3, WDR36, IMP3
Column: DataSheet5.xlsx-Ribosome_biogenesis-related-Unnamed_0
Caption: Click here for additional data file

Genes (27): POLE2, NT5C, POLR1E, GART, POLE3, POLR1A, CTPS1, POLR2D, PFAS, AK4, NME1, POLR3G, POLR3K, PRPS2, PPAT, PRPS1, ADSL, UMPS, POLR1B, DCTPP1, POLR1H, POLR3H, PAICS, POLR1F, POLR1C, PNPT1, DHODH
Column: DataSheet5.xlsx-nucleotide_metabolism-related-Unnamed_0
Caption: Click here for additional data file

Paper: PMC9634663 (part 8 of 8)
